Source: Rummagene, which extracts columns of genes from supplementary tables. Genes are given as human symbols even where the study used another organism, and not in the table's order.

Genes (188): NFATC3 TFAP2A HDAC7 NRF1 E2F3 STAT5B ZBTB16 URI1 BHLHE41 ATF7 NFE2 YY1 TP63 MXD4 KLF13 NCOA2 RARA SREBF2 GTF2F1 MYF6 EBF1 CREB3 TAF5 PTTG1 XRCC6 CRTC1 NFYC SIRT1 ELF2 FUBP1 MLLT10 TWIST1 DNMT1 TP53 POU2AF1 SMG6 HDAC3 RELB HIF1A HOXD1 ZBTB2 POU4F2 EN1 NR2F1 HINFP ING1 ZNF382 IRF2 HEYL DENND4A KLF16 SP1 TCF7 RXRA FOXF1 TBR1 WT1 ETV4 AR FOXH1 POU2F1 GABPB2 TCF12 POU2F2 DDIT3 MLX ZNF350 NKX3-1 NELFCD HOXA9 KLF5 KLF2 HEXIM1 RBBP7 HOXA10 TCF7L2 CDC5L CTNNBIP1 MEIS1 PIR PTMA HDAC1 PML SOX17 PRDM2 ZEB2 NFIA ZNF24 FOXG1 POLR1H LIN28A BCL6 HIPK2 SOX11 MTA2 HIF3A SMARCA4 ID1 HNF4A TSC22D1 SREBF1 MCM5 E2F2 SOX6 HOXC8 AATF EGF FOXC1 RNF14 KLF8 TBX3 RAD51 APBB1 MYOD1 CREB1 ARID1A PLAG1 TLX1 ZNF217 FLI1 SMAD1 NFIX MEF2A HOXA7 PAX1 UPF2 SETBP1 ABL1 TAF4 KDM4B GABPA IRF4 MYCN RFX5 TSC22D3 NUPR1 HOXD3 ETV1 SP4 ATF4 POU4F1 ERF KLF9 SNIP1 NHLH2 UBTF LCOR CBX8 MECP2 ZFHX3 UPF1 NCOA1 ZBTB5 FOSL1 LIMD1 STAT5A SNAI2 VDR HDGF FHL2 ZBTB17 ZIC1 OTX1 CREB5 FOXP1 HSF1 SIX1 BCL3 TBC1D22A EBF3 ASCL1 TFAP2C TBPL1 PLAGL1 HHEX DEDD EAPP HAX1 CBX7 E2F8 IRF1 NFIB MYOG PPARD PAX3 TBX2 NCOA4 SIRT2
Column: mmc10.xlsx-Dataset_S9-Name
Caption: the upregulated and downregulated genes in NAFL vs control and NASH vs control, respectively (**Data S9**)  Data S9. List of reporter transcription factors associated with NAFLD, related to Figure 6A

Genes (118): HOXA10 TP63 GATA2 RFXAP CEBPZ HMGA1 HDAC4 NFKB1 IRF1 VDR EP300 HNF4G SREBF1 RFX5 IKBKB RFX1 ASH1L SNAI1 MEF2D JUND ETV5 ETS2 CREB5 NFIL3 MITF NPAS2 RFXANK NR1I2 APC DNMT1 USF1 NKX2-5 HIVEP2 TWIST2 ELF1 MYB SMAD7 RUNX1 HIF1A HSF2 ATF4 NCOA6 KLF4 TRERF1 SRF RELB CREM RUNX3 HOXD3 KLF13 VHL STAT4 RBMX KHSRP TP53 ETS1 PARP1 NPM1 FOXO1 KLF5 EZH2 ATF2 STAT3 RELA ETV4 SMAD3 STAT1 BMAL1 PTTG1 ERG PRDM1 CREB1 CIITA SNAI2 PPARG TCF4 FLI1 HNF1A NFKB2 SMAD4 RARG IRF8 PPARGC1A DBP SPI1 EPAS1 ZBTB7A PDX1 TWIST1 CEBPA TFAP2A NR1H3 USF2 ILF3 STAT6 NFIC MYCN EGR1 SP3 BCL6 HNF4A GFI1 IRF3 SREBF2 HDAC1 REL YY1 NFKBIA NR0B2 PPARA PPARD JUN CEBPE SP1 ATF3 HOXC6 CTNNB1 KLF2
Column: mmc9.xlsx-Dataset_S8-TF
Caption: and module 3 in GTEx, which shows high similarity to disease-associated modules (Figure 5; **Data S8**)  Data S8. Summary of transcription factor enrichment for genes in modules of each cohort, related to Figure 5

Genes (103): SLC25A1 ECHDC1 MME LDLR SMC6 PNPLA3 SH2B3 TRIB3 ACSS2 NOL3 SNORC SQLE FADS2 GLO1 SLC25A44 SHMT1 PDHB PRXL2A MVD IDI1 DHCR24 CAPN12 SLC5A9 TMEM248 FADS1 TMEM97 PRSS8 PGD ISM1 ALDOC LSS NPC1L1 CYP7A1 ALKBH6 INSIG1 QPRT AKR1A1 DHCR7 FASN NPC1 TKFC PKLR ACACA HSD17B12 CYP51A1 HMGCR ACAT2 SREBF2 CYP4F22 HSD17B7 DDIT4 ALDOB TM7SF2 HSD17B13 RDH11 SGK2 FDFT1 CYP4F2 LGALS4 GCK FDPS GPAM MMAB LRSAM1 SC5D PCYT2 ACLY CENPI SCD BTD NSDHL SLC16A13 SLC25A13 ELOVL6 CYB5B PCSK9 ADIPOR2 AACS TRIM4 SPSB1 MVK SCUBE1 ME1 THRSP ACKR3 MAMDC4 DPYSL2 HMGCS1 ERG28 STARD4 TM6SF2 TDRKH TIMM10B SLC28A1 MSMO1 PAICS GPR162 PANK3 OGDH EBP MAP2K6 CETN2 PRDX5
Column: mmc8.xlsx-Dataset_S7-Ensembl; mmc8.xlsx-Dataset_S7-Gene
Caption: rank p value < 0.05 associated with the survival of patients, respectively (Figure S6B; **Data S7**)  Data S7. Kaplan–Meier (KM) analysis for the genes in the disease-associated modules, related to Figure S6

Paper: PMC8529555
